Paper: PMC7131892 (part 1 of 222)
Gene lists read by software from the paper's tables and supplementary files (Rummagene). Names were converted to human gene symbols, whatever the organism studied; row order is not kept.

Column: NIHMS1554664-supplement-Sup_DataSet_7.xlsx-pleiotropic_genes-Unnamed_1
Caption: referred to as pleiotropic genes that are shared in more than four psychiatric disorders (**Supplementary Data 7**)  Supplementary Data 7 A list of pleiotropic genes
Genes (904): ABCD3, ABHD17C, ABI2, ABLIM1, ACBD4, ACVR2A, ACVR2B, ADAMTSL4, ADAP1, ADAR, ADAT2, ADCY3, ADD1, ADGRB1, ADNP2, ADO, AGAP3, AGK, AKAP6, ALG2, ALPK3, ALS2, AMIGO3, AMT, ANAPC1, ANAPC5, ANKHD1, ANKRD28, ANKRD9, ANO10, ANP32E, ANTXR2, ANXA9, APBA1, APEH, AQP10, ARC, ARFGAP2, ARFGEF2, ARHGAP1, ARHGAP15, ARHGAP40, ARHGAP8, ARHGEF3, ARIH2, ARL17A, ARL6IP4, ARPC3, ARPP19, ARTN, ASH2L, ATF7IP, ATG16L1, ATP13A1, ATP2A2, ATP8B2, ATXN1, ATXN7L3, BAD, BAG4, BANK1, BAZ2B, BBLN, BCCIP, BCL11A, BDNF, BHLHE22, BLK, BLOC1S2, BMP8A, BMPR2, BOLL, BORCS7, BRAT1, BSN, BTG1, C10orf95, C15orf61, C1QTNF1, C1orf54, C1orf87, C22orf39, C2orf15, C2orf66, C3orf62, C8orf74, CACNA1D, CACNB2, CACYBP, CALN1, CAMK2B, CAPN3, CARD11, CARD19, CARF, CATSPER1, CCDC150, CCDC3, CCDC32, CCDC62, CCDC71, CCDC9B, CCNH, CCT7, CCZ1, CD34, CD40, CD47, CDC20, CDC23, CDC25C, CDC45, CDH11, CDH22, CDHR4, CDK5, CELF3, CELSR3, CENPL, CFAP57, CFH, CFHR1, CFHR4, CHADL, CHCHD5, CHMP2A, CHRNB1, CHRNB2, CHST12, CHST4, CIMIP7, CIZ1, CKB, CLCN3, CLDN5, CLP1, CNMD, CNTF, COA8, COL7A1, COPS3, COPS9, CORO1A, COX7A1, COX8A, CR1, CREB3L1, CRY2, CS, CSE1L, CSMD1, CSNK1G2, CSPG5, CTDP1, CTDSPL, CTNNA1, CTNND1, CTNND2, CUBN, CUEDC2, CUL9, CWF19L1, CYP17A1, CYP46A1, CYP7B1, CYSTM1, CZIB, DAB2IP, DAG1, DAPL1, DARS2, DBF4B, DCLK2, DDHD1, DDHD2, DDRGK1, DDX17, DDX20, DDX27, DDX49, DEFB136, DENND4B, DENND5B, DGCR2, DGKI, DGKZ, DHODH, DHX30, DHX38, DIPK1A, DISP2, DLGAP1, DMGDH, DMRTA2, DNAH1, DNAJA1, DNAJC5, DOC2A, DOT1L, DPF2, DPH1, DPP6, DPYD, DPYSL5, DRC3, DRG2, DSTYK, DUSP3, DUSP6, DYNLL1, EEF1D, EFCAB10, EFHD1, EGR1, EHBP1, EHD1, EI24, EIF4EBP3, EIF5, EIF5B, EIPR1, ELFN1, ELL3, ELP5, ELP6, EN1, EPCAM, EPHA1, EPHA4, EPM2A, ERBB4, ERCC8, ERI1, ERLIN1, ETF1, EVPLL, EXOC3L4, EXOSC8, FABP3, FAHD2B, FAM117B, FAM120A, FAM13B, FAM167A, FAM168B, FAM184A, FAM193A, FAM53C, FARSB, FASTKD5, FBXL15, FBXL4, FBXW12, FCF1, FES, FGD3, FGFR1, FKBP6, FKBP8, FLRT1, FMNL2, FNDC10, FOXA1, FOXG1, FOXP1, FOXP2, FPGT, FRAT2, FRMD3, FRMD8, FSD2, GABBR2, GABRA2, GABRA4, GABRB1, GAL3ST3, GALNT13, GANC, GART, GASK1A, GATA4, GATAD2A, GATB, GBF1, GFRA2, GFRA3, GGT7, GIGYF2, GKAP1, GLB1L3, GLT8D1, GLYATL1, GLYATL1B, GLYCTK, GMEB2, GMPPB, GNAT1, GNE, GNG12, GNL3, GOLGA6L4, GPAA1, GPBP1L1, GPD1L, GPN3, GPR135, GPR146, GPR85, GPX1, GRIA1, GRM8, GTF2IRD1, GTF3C3, H1-10, H3C13, HARBI1, HAUS3, HAX1, HBEGF, HCN1, HDAC4, HEMGN, HES5, HIP1R, HIRA, HIRIP3, HIVEP2, HIVEP3, HNF4G, HNRNPK, HP, HPR, HS6ST3, HSBP1L1, HSDL2, HSPD1, HSPE1, HSPE1-MOB4, HTR6, HVCN1, HYDIN, HYKK, ICA1L, ID4, IDE, IFNGR2, IFRD2, IHO1, IL10RB, IL16, IL20RB, IMPDH2, INHBE, INSYN1, INTS1, INVS, IP6K1, IP6K2, IQANK1, IQCE, ISYNA1, ITGB6, ITIH1, ITIH3, ITIH4, ITPKB, IVD, JAKMIP1, JHY, JMJD1C, KANSL1, KAT5, KATNA1, KCNC1, KCND3, KCNG2, KCNIP1, KCNIP2, KCNJ13, KCNK4, KCNN3, KCNV1, KCTD13, KCTD16, KDM3B, KDM4A, KIAA0825, KIAA1143, KIF26B, KLC1, KLHDC8B, KLHL20, KLHL32, KMT2E, KNL1, KNSTRN, KRABD1, LAMA4, LAMB2, LAP3, LARS1, LCN2, LCTL, LDB1, LETM2, LHX9, LINGO1, LMBRD1, LONRF2, LPAR2, LPXN, LRATD1, LRP8, LRRC18, LRRC37A, LRRC37A2, LRRC58, LRRIQ3, LRRTM2, LSM1, LSM14A, LSMEM2, LTBP3, MACROD1, MAD1L1, MAFK, MAMSTR, MANBA, MAP1A, MAP2K5, MAP4, MAPK8IP1, MAPKAP1, MARK2, MARK3, MARS2, MAST2, MAU2, MBIP, MCL1, MDH1, MDH1B, MED19, MED8, MEP1B, MFAP2, MGLL, MGST2, MICALL2, MLIP, MMP23B, MMP24, MOB4, MON1A, MPHOSPH9, MPL, MRC1, MRPL30, MRPS28, MRPS33, MRTO4, MSRA, MST1, MST1R, MTCH2, MTHFR, MTMR9, MTRFR, MUSTN1, MVB12B, MYH15, MYL3, MYL5, MYO15A, MYO18A, MYO5A, MYRFL, MZF1, NAA11, NAB2, NACA, NALCN, NBPF4, NCAPD3, NCKIPSD, NCOR2, NDST3, NDUFAF3, NEDD4L, NEK4, NEK9, NEU2, NFKB1, NICN1, NISCH, NMB, NME6, NMNAT3, NOLC1, NOMO1, NOMO2, NPAS3, NPHP3, NPIPB4, NPRL2, NPY, NRCAM, NSD2, NSD3, NSF, NSUN5, NT5DC2, NUAK2, NUCB2, NUDCD3, NUP210L, NUP50, NUSAP1, OGA, OGFOD2, OLA1, OLFM4, OR10W1, OR5B12, OR5B2, OR5B21, OR5M8, OR6B2, OR6M1, OR8S1, ORC1, ORC5, OSBPL10, OTOL1, OTX1, P2RX7, P4HTM, PARD6G, PARP10, PAX5, PBRM1, PBX1, PBX3, PBXIP1, PCBP4, PCDHA12, PCDHA13, PCDHA4, PCDHAC2, PCLO, PCYT1A, PDCD11, PDE1C, PDE7A, PDIA3, PEAK1, PEBP1, PEX3, PFDN1, PGAM5, PGAP1, PHF21A, PHF7, PHGR1, PI4KB, PIGG, PIK3R3, PITPNM2, PITX3, PKHD1, PKP4, PLCB2, PLCG1, PLCH2, PLEKHA2, PLEKHA4, PLET1, PLPBP, PLPP5, PLXNA2, PLXNA4, PLXNB1, PMFBP1, PMS2, PMVK, POGZ, POLG2, POLN, POLR2F, POM121, POMT2, POU3F2, PPARGC1A, PPP2R2B, PPP3CA, PRDM8, PREX1, PRKAR2A, PRKCA, PRKCD, PRKD1, PRKD3, PRMT7, PRODH, PRPF3, PRR12, PRR23D1, PRSS51, PRSS55, PRXL2B, PSD, PSMB4, PSMC6, PSMG3, PSTPIP1, PTBP2, PTGIS, PTK7, PTPMT1, PTPN23, PTPN5, PTPRF, PTPRU, PUS7, QRICH1, RAB38, RABGAP1L, RAD23A, RAD51, RAD9B, RAI1, RAPGEF4, RASA1, RASGRP1, RBFA, RBM5, RBM6, RCN1, RCOR1, REEP2, RELT, REV1, REV3L, RFPL1, RFT1, RFTN2, RGS17, RGS18, RHCE, RHD, RHOA, RIIAD1, RIMS1, RINT1, RMDN3, RMI1, RNF103-CHMP3, RNF123, RNF216, RNF24, RNF34, RNF8, ROBO1, RP1L1, RPRM, RPS6KA4, RRP9, SCAP, SCARB1, SDK1, SEC61B, SELENOH, SEMA3F, SEMA3G, SEPTIN4, SERF2, SERPINC1, SETD5, SEZ6, SFMBT1, SFXN2, SFXN5, SGCD, SGCZ, SGPP2, SGSM3, SHANK2, SHANK3, SHISA5, SHISA9, SIMC1, SIRT2, SKOR1, SLBP, SLC12A1, SLC16A10, SLC16A5, SLC22A11, SLC22A7, SLC23A1, SLC25A20, SLC25A21, SLC25A22, SLC26A6, SLC27A5, SLC28A3, SLC35C1, SLC35G6, SLC35H1, SLC38A10, SLC39A1, SLC39A8, SLC43A3, SLC4A9, SLC5A6, SLC5A8, SLC66A2, SLC71A2, SLC8A1, SLC9B2, SLC9D1, SMARCC1, SMG6, SMIM45, SMYD3, SNAPC3, SNAPIN, SNRK, SNX27, SNX8, SORCS3, SOX6, SPATA31D3, SPCS1, SPDYE1, SPINDOC, SPINK8, SPR, SPRED1, SPRY4, SRF, SRPK2, SRSF9, SSBP2, SSBP4, ST3GAL3, STAB1, STAG1, STARD9, STAU1, STIMATE, STIMATE-MUSTN1, STIP1, STK31, STMN3, STT3B, SUDS3, SUGP1, SUPT20H, SV2A, SYNDIG1L, SYNE1, TANK, TAOK2, TCAIM, TCEANC2, TCHP, TCP11, TCTA, TDRD10, TENM2, TESK2, TFAP2D, TFEC, TGIF2, THOC5, THRAP3, THUMPD3, THY1, TIE1, TJAP1, TKT, TLL2, TM6SF2, TM9SF3, TMCC2, TMED3, TMEM161A, TMEM161B, TMEM17, TMEM184A, TMEM200C, TMEM202, TMEM219, TMEM236, TMEM62, TMEM89, TMEM9, TMIE, TMX2, TNFRSF14, TNFRSF9, TNKS, TNR, TOM1L2, TOPAZ1, TRAIP, TRAM1L1, TRAPPC9, TRIM28, TRIM46, TRIM51G, TRIM8, TRMT61A, TRPC4AP, TRUB1, TSNARE1, TSPAN1, TTC12, TTC34, TTC39B, TTLL1, TUT4, TXNDC9, TXNL4A, UBA7, UBE2D3, UBE2M, UBE2Q1, UBR1, UFD1, UFL1, UGP2, UPF1, UQCC5, UQCRC1, USP15, USP18, USP19, USP4, UTP20, VAC14, VLDLR, VPS33A, VRK1, VRK2, VRTN, VSIG10, WBP1L, WDPCP, WDR12, WDR6, WDR73, WDSUB1, WNT8A, XKR6, XRCC5, YKT6, YPEL4, ZBTB39, ZBTB4, ZBTB45, ZCCHC8, ZDHHC21, ZDHHC24, ZDHHC5, ZDHHC8, ZFAND3, ZFHX3, ZFTA, ZFYVE21, ZKSCAN1, ZKSCAN7, ZNF106, ZNF132, ZNF197, ZNF23, ZNF324, ZNF324B, ZNF35, ZNF408, ZNF445, ZNF446, ZNF462, ZNF484, ZNF502, ZNF506, ZNF566, ZNF584, ZNF589, ZNF652, ZNF660, ZNF669, ZNF700, ZNF791, ZNF804A, ZNF860, ZNF878, ZNF93, ZNFX1, ZPR1, ZSCAN2, ZSCAN22, ZSWIM5

Column: NIHMS1554664-supplement-Sup_DataSet_5.xlsx-GO_ADHD-intersection
Caption: top of the list by performing an incremental enrichment analysis (Methods, see Supplementary Data 4–**5**)  Supplementary Data 5 Gene ontologies of brain disorder risk genes based on cMAGMA
Genes (188): ABCC8, ABL1, ACP3, ADRB1, AFP, AKAP8L, ANLN, AP2B1, APOB, ARF5, ARHGAP33, ARHGEF7, ASPM, ATXN3, AURKA, BAD, BAX, BRCA1, C3, CACNA1G, CACNG1, CACNG3, CAMK1G, CASP10, CASR, CD38, CD4, CD40, CD44, CD74, CDC42, CELF2, CELSR3, CFH, CFLAR, CFTR, CHDH, CHRNA3, CLCN6, CNGB1, CNOT2, COPZ2, CPSF1, CREBBP, CRY1, CUBN, CX3CL1, DDX11, DGAT2, DMRT1, DNAJC25, DPF1, DTNBP1, DVL2, ELOA, FGR, FKBP4, FKBP6, FLT4, FUT8, FYN, GAB2, GABRA4, GCLC, GNA15, GNAI3, GPC1, GRID2, GSTP1, GUCA1A, GUCY1B1, HBQ1, HDAC1, HGF, HOXA11, HRH3, HTR2A, HYAL2, IGF1, INHBA, INTS13, IP6K2, IPCEF1, ISL1, ITGA3, ITGAL, JARID2, JMJD6, KCNK2, KDM1A, KMT2E, LIG3, LPL, LTF, LUC7L, M6PR, MAD1L1, MAN2B1, MAP4, MEF2C, MEOX1, METTL1, MRPL43, MTMR7, MUSK, MYBPC2, MYH13, MYLIP, MYOC, NEDD4L, NFKBIA, NLRP1, NR1H3, OR8K1, PABPC1, PAF1, PALS1, PARP3, PAX6, PAX7, PDK2, PIAS2, PIK3C2A, PKD2L1, PKM, PLEKHB1, PNKP, POLDIP2, POMT2, PON1, PRDM1, PRKACA, PRKAR2B, PRKCQ, PRSS3, PSMB1, PTBP1, PTPN3, RAD51, RALA, RBM5, RC3H2, RHBDF1, RHOA, RIPK2, ROPN1, RPA3, RPS20, RPS6KA1, RPS6KA5, RRAGD, SAMHD1, SARS1, SCFD1, SCN2A, SEL1L, SEMA3F, SLC11A1, SLC25A13, SLC6A7, SLC7A9, SLC9A3, SMC4, SMG6, SNAI2, SNW1, SOX8, SPI1, SYT7, TECR, TFAP2B, TFPI, TOMM22, TRIB2, TRPM5, UFD1, UFL1, UPF1, USP28, VAMP3, VIM, VPS41, VTA1, WAPL, WNT16, WWC1, XRN2, XYLT2

Column: NIHMS1554664-supplement-Sup_DataSet_5.xlsx-GO_ADHD-Unnamed_10
Caption: top of the list by performing an incremental enrichment analysis (Methods, see Supplementary Data 4–**5**)  Supplementary Data 5 Gene ontologies of brain disorder risk genes based on cMAGMA
Genes (237): ABCC1, ABCC8, ABHD17C, ABL1, ACP5, ADD2, AGO2, AK2, AKAP8L, ALG2, ALOX5, ANGEL1, ANK1, ANKIB1, AP2B1, ASB4, ATP1A3, ATP6V0A1, BAD, BAIAP3, BMP7, BRCA1, C1QTNF3, CASP8, CASR, CD38, CD4, CD74, CDC45, CDH1, CELF4, CENPF, CENPQ, CETP, CFLAR, CHDH, CLK1, CPT1A, CREBBP, CRMP1, CUBN, CUL3, CX3CL1, CYP26A1, DBF4, DCN, DDX1, DGAT2, DHH, DHX33, DLG1, DLX6, DNM1, DNM1L, DNM2, EED, EGR1, EIF2AK2, EMILIN1, EPHA3, ESR1, FAS, FBXL3, FGFR1, FKBP4, FKBP6, FLT4, FNIP2, FOLR3, FOXH1, FST, FYN, GAB2, GABRR2, GCDH, GHR, GNA15, GNAI2, GNAI3, GNAT1, GNB1, GPC1, GRIA1, GTF2IRD1, GTPBP1, GUCA1A, GUCY1B1, GUCY2C, HACE1, HBQ1, HDAC4, HGF, HIF1A, HNRNPC, HOXA11, HRH3, HTR1B, HYAL2, IFT80, IGF1, IL10, IL23A, INPP4A, ISL1, ITCH, KAT2B, KDM1A, KPNA6, LAMA3, LCP2, LFNG, LIG3, LIMCH1, LMF1, LUC7L, LYPLA2, M6PR, MANBA, MAP4, MAPK8IP2, MARCO, MARK4, MCUB, MEF2A, MEF2C, MEOX1, MLH1, MRE11, MRI1, MRPL28, MYOM1, NAV3, NCKAP1, NFKB1, NFKBIA, NKX2-2, NOS1, NR1H3, NSF, NTN1, NUCKS1, OPRM1, OR5M9, OXCT1, PAFAH1B1, PARP12, PARP3, PAX6, PAX7, PCM1, PDE8A, PDGFB, PGR, PHF20, PIK3C2A, PIK3CB, PKP4, PLAUR, PLCB4, PLEKHB1, PNPLA2, POFUT1, POLA2, POLR2B, PPARD, PPARGC1A, PPP1R12A, PPP1R15A, PRDM1, PRKACA, PRKCQ, PRKD2, PROM1, PSMA1, PSMC6, PTPN3, RAB7A, RAD51, RALA, RANBP3, RASGRF1, RASSF1, RB1CC1, RBFOX1, RFFL, RGS9, RHOA, RIGI, ROPN1, RPL18, RPL6, RPS6KA2, RPS6KA5, RSF1, RTF2, RUNX3, SCN2A, SCN4A, SEC61B, SEZ6, SLC11A1, SLC30A9, SLC39A5, SLC6A7, SLC7A9, SLC9A3, SMC4, SNAI2, SNAP23, SNRNP40, SNW1, SPAST, SPDL1, STPG1, STRAP, STUB1, TARBP1, TARS1, TBX21, TBX5, TCF12, TEAD3, TFAP2B, TMEM38A, TRIB3, TRIM62, TULP1, UBE3C, UFD1, UFL1, USP33, WDFY1, WDR37, WIZ, WNT16, WNT8A, YTHDC2

Column: NIHMS1554664-supplement-Sup_DataSet_5.xlsx-GO_ADHD-Unnamed_11
Caption: top of the list by performing an incremental enrichment analysis (Methods, see Supplementary Data 4–**5**)  Supplementary Data 5 Gene ontologies of brain disorder risk genes based on cMAGMA
Genes (230): ACAD10, ACADL, ACTN1, ADAMTS9, ADCK1, ADCY2, ADD2, AGBL5, AGK, AGPS, AHSA1, AKAP6, AKAP8, AKAP8L, ANK3, AP2S1, APH1A, ARG2, ARHGEF7, ARID1B, ARID4A, ATP1A2, ATP2B1, ATP6V0A1, ATP6V1H, ATXN1, BAD, BBC3, BCAR1, BID, CACNA2D1, CAMK2B, CAPN1, CAPZB, CASR, CAV1, CD40, CD74, CD9, CDC45, CDK5RAP1, CELSR3, CENPE, CHRM3, CIAPIN1, CLASP1, CLEC4A, CNGB1, COL11A1, CREBBP, CRTC1, CRY1, CTDP1, CTNNA1, CUBN, CYLD, CYP2C18, DDX1, DDX5, DNAH9, DSG2, DVL2, EGR1, EIF4H, ERBB3, ERP44, EYA1, FERRY3, FGFR1, FGFR2, FGFR3, FURIN, FYN, FZR1, GABARAPL2, GAR1, GCK, GCLM, GHR, GNAI2, GNAI3, GNAO1, GNAT1, GOLGA5, GUCA1A, GUCY2C, HBZ, HDAC9, HEYL, HIRA, HMGCS1, HNRNPK, HTR2B, HYAL2, IFIH1, IGF1, IGF1R, IL10, IL12RB1, IL23A, ISL1, JAG1, JUN, KCNK2, KLF2, LFNG, LIN28A, LRP6, LTF, MACROH2A2, MAEA, MAN1A1, MAN2B1, MAPKAPK5, MARK2, MARK4, MATR3, MAU2, MBIP, ME1, MECOM, MEF2C, MEFV, MOCS3, MRPL32, MUL1, MYH11, MYLIP, MYO3B, MYO9A, MYOC, NEDD4L, NOP58, NPR3, NR1H3, NRP1, NUCKS1, NUMA1, NUP93, OPN3, OPRD1, OPRK1, OR8B12, P2RX7, PAF1, PAFAH1B1, PALS1, PAX6, PAX7, PCBP4, PDGFRA, PES1, PIK3C3, PIK3CB, PLAUR, PLCH1, PLXNA2, PNLIPRP1, POLA2, POU1F1, PPP1R12A, PPP2R5A, PRKACA, PRKAR2A, PRKCQ, PRMT5, PSMC4, PYGM, RAB27B, RAB3A, RAI14, RALA, RAP1A, RC3H2, RGS9, RHOA, RIPK2, RNF10, RPL6, RPS20, RRAGD, RSF1, SCFD1, SEMA3A, SF3B2, SIRT2, SIRT4, SLC17A7, SLC19A2, SLC24A1, SLC66A1, SLC75A1, SLC9A3, SMARCA2, SMURF2, SNAI2, SNRNP40, SOAT1, SORCS3, SOX8, SRP54, SSH1, STRAP, STUB1, TEKT2, TFAP2B, TFPI, THRAP3, TIPIN, TNC, TNRC6C, TP53BP1, TRIM32, TRMT11, TRPC6, TRPM3, TSPO, UNC13A, USH1C, USP28, VCAN, VIM, VRK1, WARS2, WBP4, WNT4, WNT5A, ZMYND10, ZW10, ZZZ3

Column: NIHMS1554664-supplement-Sup_DataSet_5.xlsx-GO_ADHD-Unnamed_12
Caption: top of the list by performing an incremental enrichment analysis (Methods, see Supplementary Data 4–**5**)  Supplementary Data 5 Gene ontologies of brain disorder risk genes based on cMAGMA
Genes (256): ABCA7, ABCB4, ABCD4, ABI2, ACADL, ACADM, ACTN2, ADAMTS8, ADCY2, ADGB, ADGRF5, ADRB1, AGBL5, AGK, AKAP6, AKT1, AMN, ANK1, APOA5, ARFGEF2, ARID1B, ARID4A, ATP8A2, AURKA, BID, BST1, BTBD2, CACNA1D, CACNA2D1, CAMK2B, CARD8, CASR, CAV1, CCNK, CCNT2, CD40, CD74, CDC20, CDC45, CDON, CELF1, CELF2, CELF4, CEMIP, CFLAR, CHGA, CHMP4B, CITED2, CLASP1, CNGB1, CNOT2, CNOT4, CPSF1, CRY1, CSF3, CTDP1, CTNNB1, CUL3, DAGLA, DARS2, DDX17, DDX20, DMRT3, DOT1L, EDEM3, EED, EHD3, ELAVL1, ELOA, EPHA3, ESR1, FBXW7, FGF10, FGFR1, FGFR3, FKBP4, FOXP1, FUT5, FUT8, FYN, GABARAPL2, GCK, GCN1, GNAI2, GNAO1, GNAS, GPR17, GTF2H1, GUCA1B, HES1, HEYL, HIF1A, HNRNPK, HOMER1, HOXC4, HRH4, HSPA5, HTR7, HYAL1, IFT80, IL10, IL23R, INHBA, INPP5A, ISL1, JADE2, JAK3, JARID2, KCNJ3, KIF1B, KITLG, LATS1, LFNG, LIPN, LNPEP, MADCAM1, MAPK8IP2, MAPKAPK5, MAPRE3, MAPT, MARK4, MBIP, MCOLN3, MCRS1, MCUR1, MEF2A, MEF2C, MET, METTL2A, MKS1, MLH1, MOCS1, MPL, MRE11, MRPL27, MTA3, MVP, MYB, MYBPC3, MYC, MYLIP, MYLK, MYO3B, MYSM1, NCKAP1, NEURL1, NFATC2, NFKB1, NOP58, NRCAM, NSF, NUCKS1, OPN3, OPRD1, OR8U1, OTUB2, PAFAH1B1, PARP4, PAX6, PDE4D, PDGFRA, PHLPP1, PIAS3, PIH1D1, PIK3C2A, PIK3CB, PLA2G3, PLAUR, PLCD4, PLCL1, POGZ, PPARGC1A, PRDM1, PRKACA, PSMA4, PTGES3, RAB34, RAB7A, RAD51, RAD51D, RANBP3, RASGRF1, RB1CC1, RBPJ, RC3H2, RFFL, RFXANK, RIGI, RIPK2, RIPOR1, RNF125, ROGDI, RPGRIP1, RUNX2, SAMD15, SCFD1, SDHA, SEC61G, SFSWAP, SIRT2, SLC17A6, SLC17A7, SLC24A1, SLC24A4, SLC38A2, SLC3A1, SLC7A9, SLC9A3, SMAD7, SMC3, SMG6, SMURF2, SNAI2, SNRNP40, SNRNP70, SOX8, SPAG5, SPAST, SPG11, SPI1, SRP54, STAB1, STAT1, SULT2A1, SUMO1, TAB2, TACC3, TAF2, TARDBP, TBX21, TBX5, TGFB2, THOC1, TMEM38B, TMEM87A, TNC, TNFAIP3, TNFRSF17, TP53BP1, TRPC7, TUBG2, UBASH3B, UBQLN1, UQCRC1, VAC14, VAMP3, VHL, VIM, VPS35, WBP11, WNT8A, XRCC1, XRN1, ZFAT, ZNF207, ZRANB1

Column: NIHMS1554664-supplement-Sup_DataSet_5.xlsx-GO_ADHD-Unnamed_13
Caption: top of the list by performing an incremental enrichment analysis (Methods, see Supplementary Data 4–**5**)  Supplementary Data 5 Gene ontologies of brain disorder risk genes based on cMAGMA
Genes (264): ABL1, ACADM, ADCY7, AGO2, AKAP6, AKAP8, ALOX5, AMN, AP1M1, AP2B1, APOA4, ARC, ASH1L, ASPM, ATF4, ATP1B1, AURKA, AVP, B3GAT1, BCAR1, BCL6, BMP4, BMP7, BPIFB1, BST1, CACNA1D, CAMKMT, CAMSAP3, CAPZB, CASQ2, CAV3, CBX8, CC2D2A, CCNK, CCNT2, CD207, CD40, CD44, CD74, CD84, CDC42, CDON, CENPW, CEP128, CHMP4B, CLASP1, CNGB1, CNPY2, COL11A1, COL9A2, CPEB3, CSNK2A1, CTDP1, CTNNB1, CYLD, CYP2E1, DAG1, DAGLA, DAZAP1, DCN, DDX1, DDX20, DDX5, DMRT3, DNM1, DNMT3A, DRD4, DSTYK, DTNBP1, DUSP6, EPPIN, ERCC8, ERRFI1, F7, FBXO5, FBXW7, FGFR1, FGFR2, FOXC1, FOXJ2, FOXP1, FTSJ3, FUS, FUT3, FYN, GALNT3, GALR3, GIGYF2, GLI3, GNA11, GNA15, GNAS, GNAT2, GNB1, GOLGA2, GPRC5A, GRK7, HDAC4, HOMER1, HSF2, HSPA5, HTR1B, HTR3B, HYAL1, IFIH1, IFT25, IFT88, IGF1, IL2, IL20, IL23R, IP6K2, ISL1, JADE2, JAK3, KAT2A, KAT2B, KCNIP1, KCNIP2, KCNN1, KDM1A, KITLG, LARS2, LIN7B, LIPK, LSG1, LY96, MACROH2A1, MAN2C1, MAP2K7, MAPK14, MAPRE3, MBD3, MCL1, MEF2C, MEN1, MICALL1, MKS1, MMP2, MPC1, MRPL51, MTA3, MTRR, MVP, MYH7B, MYO7A, NAA80, NAPA, NCKAP1, NCKAP1L, NECAB2, NFE2L2, NGB, NGEF, NME7, NOP58, NOS1, NRP1, NUP37, OPRD1, OR10V1, OSBPL7, P2RX7, PAN2, PBX1, PDE6C, PDGFB, PICK1, PIH1D1, PIK3R2, PLA2G10, PLCL1, POLA2, POLR3B, POLR3C, POMGNT1, POR, POU1F1, POU3F3, PPP1R15A, PRKACA, PRKAR2A, PRKCA, PRKCQ, PRKD2, PRLH, PROX1, PRSS3, PSD, PSMB4, PTPN22, PTPRF, PUM3, QARS1, RAB27B, RAB34, RAB5B, RALA, RAP1GDS1, RASGRP2, RECQL4, RFFL, RFXANK, RHOA, RIOK3, RPA3, RPS16, RPS6KB1, RRAGD, RTF2, RTN4R, SDCCAG8, SEC61B, SEZ6L, SF1, SF3A2, SF3B2, SLC30A9, SLC32A1, SLC35H1, SLC3A1, SLC4A11, SLC66A1, SLC9A9, SMG7, SPAG6, SPPL2A, SRP19, STYK1, SULT1E1, SYT7, TAF2, TARS2, TBX20, TCF3, TEAD3, TEK, TFAP2B, TGFB2, TMBIM6, TRIM50, TRMT1, TSSK4, TUT7, TYRO3, U2AF2, UBA6, UBQLN1, UQCRC1, USP28, USP5, VAPA, VASH1, VMP1, WDPCP, WIZ, WNT9B, XPR1, XYLT1, YIPF1, YTHDC2, ZC3HAV1, ZNF639, ZRANB3

Column: NIHMS1554664-supplement-Sup_DataSet_5.xlsx-GO_ADHD-Unnamed_14
Caption: top of the list by performing an incremental enrichment analysis (Methods, see Supplementary Data 4–**5**)  Supplementary Data 5 Gene ontologies of brain disorder risk genes based on cMAGMA
Genes (252): ACTB, ADARB1, ADCY4, ADCYAP1R1, ADD1, ADGRL1, ADNP, AGO2, AKAP19, ALDH7A1, AP4E1, APH1A, APOA1, AQP10, ASPM, ASTN2, ATP1B1, ATXN3, AUP1, AXIN1, B4GALT1, BAIAP2L2, BID, BMP2, BMP7, BRCA1, BST1, C1QBP, C8B, CALCRL, CASP8, CASR, CATSPER2, CAV2, CCDC66, CCDC88C, CCN4, CD40, CD44, CD84, CDC14A, CDC20, CDH19, CDH8, CHMP4B, CLASP1, CLN5, CNGB1, CNOT3, CNTF, CREB3L1, CRY1, CRYBA1, CTCFL, CTNNB1, DAG1, DAPK3, DAZL, DDX20, DDX5, DLX2, DMRT1, DMTN, DNAH5, DNAJA3, DOCK8, EHD2, EIF2AK2, ELN, ELOC, EPHA5, ERBIN, ERCC8, ERLIN1, ESS2, EYA1, FARS2, FGF10, FOXO3, FOXP1, FURIN, FUT9, FYN, GABBR2, GCG, GMNN, GNA11, GNA12, GNAI2, GNAT1, GNB5, GRHL2, GRIK5, GSK3A, HAX1, HBA2, HBZ, HGF, HIPK2, HLX, HMG20B, HMGCS1, HRH4, HSF2, HSP90AA1, HSP90AB1, HTR2B, HTR5A, HYAL2, HYAL3, IFT88, IGF1, IL10, IL23A, IMPDH2, INPP5K, IVD, JAG1, KCNJ3, KCNT1, KDELR1, KDM4A, KEAP1, KIF16B, LAPTM4A, LATS1, LRRC10, LSG1, LSM5, MAML3, MAN1A1, MAP4, MAPRE3, MAPT, MAU2, MBD3, MBIP, MDK, MDN1, MEF2A, MEF2C, MEGF8, MMACHC, MOCS1, MPC1, MRPL18, MYBPC2, MYOC, NDUFS1, NEDD4L, NFATC3, NLE1, NPY5R, NR1H3, NTN1, NUCB2, OR9I1, PACSIN2, PCDH9, PCNA, PDGFB, PDZK1, PGM1, PHLPP2, PIAS2, PIAS3, PIK3CB, PIK3CG, PKLR, PKM, PLCG1, POLR2C, PPARGC1A, PPP1R12A, PRKACA, PRKAG2, PRODH, PSME4, PSRC1, PTGDR, PTGS2, PTPN22, PTPN3, RAB38, RAD51D, RANBP1, RBBP5, RBFOX1, RBFOX2, RBPJ, RFC1, RFXANK, RGS2, RHOA, RNF6, RP1, RPL18A, RPS16, RPS6KA2, RTEL1, RUNX1T1, SAMHD1, SCARB1, SCFD1, SDCCAG8, SHOX2, SIRT2, SIRT4, SLC11A1, SLC25A15, SLC25A32, SLC26A8, SLC30A9, SLC4A7, SLC8B1, SMAD7, SMARCA2, SMARCB1, SMARCE1, SNRNP70, SNRPB, SOX6, SOX9, SRF, STAT1, STUB1, SULF1, TCOF1, TGFB2, TIMM21, TMED2, TNIP2, TNKS2, TRDMT1, TRIB1, TRPC6, TSC2, TTC19, U2AF1, UBQLN1, USH1C, USP15, USP34, UST, VAMP8, VIM, VPS41, WNT10B, WNT4, WNT5A, YBX1, ZW10

Column: NIHMS1554664-supplement-Sup_DataSet_5.xlsx-GO_ADHD-Unnamed_15
Caption: top of the list by performing an incremental enrichment analysis (Methods, see Supplementary Data 4–**5**)  Supplementary Data 5 Gene ontologies of brain disorder risk genes based on cMAGMA
Genes (244): ABCB9, ABCG2, ACACB, ACOXL, ADCY4, AGO1, AGTR1, ANK3, ANLN, AP3B1, APOB, ASNS, ASPM, ATP6V1H, ATXN1, ATXN3, ATXN7L3, AURKA, B4GALT2, BAZ2A, BCAR1, BCL6, BID, BIRC3, BMP4, CACNA1A, CASR, CAV2, CAV3, CBLIF, CCR6, CD247, CD9, CDC14B, CDC20, CDON, CENPF, CHRM3, CHST10, CNOT2, COL11A1, CREB3L1, CRTC2, CTNNB1, CYP19A1, DAB2, DAG1, DDX1, DDX20, DHX58, DLL4, DMXL2, DNAJC25, DNMT3A, DTNBP1, DUSP6, DYNLL1, DYRK2, EDEM3, EEF2K, EEF2KMT, EFNB3, EIF2AK2, EIF3L, EIF4H, ELAVL1, EPAS1, ERCC2, EYA1, FAP, FBH1, FERMT2, FOXP2, FOXRED2, FSTL3, FUT2, GABBR2, GATA4, GBF1, GCLM, GLRA1, GMCL1, GNAI2, GNAI3, GNAS, GNAT1, GPM6A, GPX1, GRHL2, GSDME, GSK3B, GUCY2D, HBG2, HDAC4, HGF, HIF1A, HIPK2, HOMER1, HOXA9, HSP90AA1, HTR6, HYAL3, IFT88, IGF1, IL2, IL20RB, INKA1, ISL1, ITFG2, ITGAV, ITPKC, JADE1, JAG1, JAK3, KAT2B, KCNMB4, KDELR1, KLF6, KLHL20, LAMB1, LAT2, LMCD1, LOXL3, MAK, MARCO, MCUR1, MED24, MEF2C, MEGF8, MMP24, MNAT1, MNT, MOCS2, MRPL2, MYDGF, MYO15A, MYO3A, MYO3B, MYO7A, MYOC, NAGLU, NCKAP1L, NCOA1, NDRG1, NEDD4, NEDD4L, NIN, NOX3, NR1H3, NRP1, NTN1, NTRK3, OPN4, OR9G4, PAK1, PALS2, PAPOLA, PARP11, PAX6, PDE6C, PDGFB, PGR, PIK3R3, PKD2L1, POLR2D, POU1F1, POU2F2, POU2F3, PPP1R16B, PRKACA, PRKCD, PRKD2, PRPF40B, PSD, PSMC4, PTBP2, PTH, PTN, PVR, QARS1, RAB27A, RB1, RBPJ, RC3H2, RFC2, RGS4, RHOA, ROCK1, RPF1, RRAGD, RRM2B, RTEL1, RTRAF, RYR2, SARS1, SEC61B, SEMA3A, SF3A2, SHOX2, SIRT1, SIRT2, SIX1, SLC12A3, SLC19A1, SLC22A4, SLC24A2, SLC25A24, SLC38A7, SLC6A16, SLC7A6, SMARCA2, SMARCC1, SMC3, SNORC, SNW1, STAR, STAT1, STUB1, STXBP2, TCAP, TEP1, TGFB1, TINF2, TLR4, TMBIM6, TNFAIP3, TNNC1, TNRC6B, TONSL, TRIB1, TRIM28, TRIP11, TRMT1L, TWIST1, U2AF1L4, UFD1, USH2A, UST, VTI1B, WNT2, WNT3, WNT4, WNT5A, XCL1

Column: NIHMS1554664-supplement-Sup_DataSet_5.xlsx-GO_ADHD-Unnamed_16
Caption: top of the list by performing an incremental enrichment analysis (Methods, see Supplementary Data 4–**5**)  Supplementary Data 5 Gene ontologies of brain disorder risk genes based on cMAGMA
Genes (245): ABL1, ACOX1, ACTN2, ADCY3, ADNP, ADSS2, AHR, AIFM2, AKAP12, AKAP6, AKR1B1, AKT1, AKT2, AP1B1, APEX1, ASPM, ATXN1, B4GALT6, BAG4, BARX2, BAX, BCAS3, BCL6, BMPR1B, BMPR2, BRCA1, C1QTNF1, CA2, CAMK1D, CARM1, CAV1, CD4, CD74, CDC42, CDHR2, CENPM, CETP, CHAC1, CITED2, CNR1, CNTLN, COBL, COPZ1, CPEB3, CPNE3, CREB1, CRNKL1, CUL3, CYP1B1, DALRD3, DESI2, DGLUCY, DVL1, EBNA1BP2, EDN1, EEF1AKMT3, EIF3D, ELL, ELOC, ETF1, EVX1, FANCD2, FBLN1, FGF8, FOXF1, FOXH1, FUZ, GAB2, GABRB2, GCG, GHSR, GJA1, GLI3, GLP2R, GNA13, GNA15, GNAI2, GNAI3, GNAO1, GNB1, GRIK5, GRK4, GRM2, GSK3A, GSR, HDAC1, HERPUD1, HIPK2, HIRA, HSP90AB1, HSPD1, HTR4, HTR5A, HYAL1, HYAL3, IFITM3, IFT20, IGFBP5, IGSF22, IL23A, IL23R, IL4R, IMPDH2, INHBA, INKA1, IP6K2, IRF3, ITGA2, ITGA8, JMJD6, JPH3, KAT6A, KCNK2, KCNQ1, KLHL20, LAMB2, LGMN, LIAS, LIMS2, LSM5, LY96, MAP3K1, MAP4, MAPKAPK5, MAPRE1, MARK2, MB, MCRS1, MEF2A, MIOX, MIPEP, MMP9, MPP2, MRPL3, MT3, MTMR9, MYO3A, MYO9B, NAT10, NDE1, NFE2L1, NGEF, NLRP6, NPC2, NPRL2, NPTN, NSMF, NUB1, NUCB1, OR8J1, PABPC1, PARN, PCDH12, PDIA3, PDXK, PDZK1, PHACTR3, PIAS1, PIAS2, PIK3CA, PIM1, PIWIL1, PJA2, PLCB2, PLXNB1, PNRC1, POFUT2, POU1F1, POU2F2, PRKACA, PRMT7, PSMA6, PSMC5, PTPN22, PTPN3, RAB20, RAD51, RANBP1, RANBP3, RAPGEF5, RASA1, RB1, RC3H1, RECQL4, REXO2, RIGI, ROPN1B, RP1, RPL18A, RPL26L1, RPL5, RPL6, SEC61B, SEMA3C, SERPINB3, SEZ6, SF3B1, SH3YL1, SIRT2, SIRT5, SLC22A5, SLC24A1, SLC46A1, SLC67A1, SLC7A6, SLC8B1, SLU7, SMARCA2, SMARCAL1, SMARCD3, SNAI1, SNAI2, SNX33, SP100, SPCS2, SPI1, SREBF1, STAG1, STARD9, STC1, STK17B, STYK1, TACC3, TAF1L, TBC1D20, TCN1, TDRD1, TGFB1, TMED2, TOMM70, TP53, TPCN1, TRMT13, TRPM4, TSG101, TTL, UBQLN1, UFD1, USP10, VAV3, WNT4, WNT5A, ZFPM2, ZRANB3, ZW10

Column: NIHMS1554664-supplement-Sup_DataSet_5.xlsx-GO_ADHD-Unnamed_17
Caption: top of the list by performing an incremental enrichment analysis (Methods, see Supplementary Data 4–**5**)  Supplementary Data 5 Gene ontologies of brain disorder risk genes based on cMAGMA
Genes (239): ABL1, ACACB, ACAD9, ACTN2, ADCY8, ADD1, ADNP, AGA, AGO2, AKAIN1, ALPK1, AMH, ANO1, APOE, ASIC2, ATG5, ATP6V0A1, ATP6V0A4, ATXN7L3, AURKA, AZGP1, BACE2, BARHL2, BARX2, BCL3, BECN1, BMAL2, BMP5, BMPR1A, C1QTNF2, C3, CABP7, CASP8, CATSPER4, CAV2, CCDC88A, CD34, CD59, CDC23, CDC42, CDCA5, CEACAM1, CECR2, CHORDC1, CHUK, CITED2, CLASP1, CLIP2, CNOT2, COL5A3, CORO1A, CPOX, CREB1, CREB3L1, CREB3L3, CSPG5, CTNNA2, CUL3, CYP4B1, DCHS1, DHX35, DHX36, DIRAS3, DKK1, DLG1, DMTN, DNAH1, DNAJC10, DRD4, ECPAS, EDN1, EFNA5, EGF, EGR1, EIF2AK4, ELP4, EPHA8, EPN1, ETAA1, F2, FGF8, FOXH1, FOXO1, FOXP1, GABARAPL2, GABRR1, GALNT3, GCDH, GCHFR, GIGYF2, GLI2, GLI3, GNA13, GNAI1, GNAI3, GNAS, GNGT1, GPD1L, GRIK5, HACE1, HAX1, HBA1, HDAC1, HMGA2, HNRNPC, HOMER1, HS3ST2, HSP90AB1, HTR3A, HTR6, HYAL1, HYAL2, IFIH1, IGFBP2, IL2, IL2RA, INAVA, ITPK1, JPH3, KDELR1, KIF1B, KIF22, KIF27, KLF2, KMT2D, LAT2, LEPR, LRRC38, LSM6, MAP2K2, MAP4, MAPK1, MARS2, MBD3, MCOLN3, MEF2C, MEN1, MINDY2, MMAB, MMP15, MRPL19, MRPS10, MTMR4, MYBPHL, MYO9B, MYOC, MYOG, NCK2, NDE1, NFKBIZ, NLRP3, NME9, NRDE2, NUP93, OR5M3, OR5T1, PARP2, PARP4, PATZ1, PIAS1, PIAS2, PIK3AP1, PIK3C2A, PIK3CB, PKD2L2, PKP1, PLA2G3, PLCE1, PML, POFUT4, POLD1, PPAN, PPIF, PPM1A, PRKD1, PRPF3, PRPF40B, PTN, PTPN23, RAB43, RAB7A, RBPJ, REC8, RHOA, RNF14, RPL18A, RPL23, RPL5, RTCA, RTN4, SEMA3A, SERPINB7, SERPINE1, SF1, SGO1, SIRT1, SIRT2, SLC17A7, SLC24A3, SLC25A20, SLC26A8, SLC8A1, SMAD4, SMARCD3, SMYD2, SNW1, SORCS3, SOX11, SPI1, SRSF5, STC1, SYNCRIP, TAF4, TCF12, TCOF1, TERF2, TIMM13, TLR4, TMED2, TMEM115, TMEM161A, TNIP3, TP53BP1, TRAP1, TRMT5, TUBG2, TULP1, TXNDC9, TXNL1, UFL1, USP2, USP33, VPS35, VRK3, WNT3, WRAP53, WWTR1, ZC3H8, ZP3

Column: NIHMS1554664-supplement-Sup_DataSet_5.xlsx-GO_ADHD-Unnamed_18
Caption: top of the list by performing an incremental enrichment analysis (Methods, see Supplementary Data 4–**5**)  Supplementary Data 5 Gene ontologies of brain disorder risk genes based on cMAGMA
Genes (229): ABL1, ACAD10, ACADM, ACADSB, ADAM8, ADCY2, ADCY3, ADGRF5, AFF4, AGO2, AKAP8, AP4S1, APOE, ARHGEF7, ARRB2, ART1, ASH1L, ATG14, ATG5, BACE1, BCAR1, BCL6, BID, BIK, BMP5, BRAP, BRPF3, BSN, CACNA1E, CACNA2D1, CALM1, CAMSAP2, CAV1, CBX8, CC2D2A, CD74, CDIPT, CDK5, CELF1, CENPF, CHMP4B, CHMP7, CHST3, CITED2, CLCN3, COBL, COL4A4, COPB1, CPB2, CPSF1, CTNNB1, CUL3, CYP17A1, DAB2, DCT, DDHD2, DDX5, DDX60, DERL1, DMC1, DOCK4, DVL1, DYNC1I2, EIF2AK2, EIF3D, EIF4H, EPHA4, EPN2, ERBB3, ESR1, EYA2, F2, FANCC, FBH1, FGF1, FKTN, FLRT1, FOXO1, GABRA2, GALNT3, GALR2, GNA11, GNA15, GNAZ, GNG13, GOLGA2, GPX1, GREM1, GRIA1, GTF2H1, GUCY1A1, HBEGF, HBM, HDAC4, HNRNPC, HSP90AA1, HSP90AB1, HTR1E, HTR4, HYAL2, IFNG, IGSF9B, IHO1, IL10, IL21, ISL1, JUN, KCNJ11, KCNMB3, KCNMB4, KDM1B, LATS1, LHX3, LMX1B, LXN, MAPK1, MAPKAP1, MED1, MEF2C, MET, MKNK1, MMS22L, MMUT, MON1B, MRPL37, MTHFSD, MYH9, MYO16, MYOD1, NAF1, NCK2, NDE1, NDUFB7, NEDD4, NFKBIA, NIP7, NNAT, NOD2, NOTCH1, NPC2, NRCAM, NRP1, NSD1, NTN1, NTSR1, NUP98, NVL, OPN1SW, OR5J2, P2RX7, PCNA, PDGFB, PGR, PLA2R1, PLCZ1, POLG2, POLR2B, POU1F1, PPARGC1A, PPM1B, PRKAA1, PRKCE, PRKG1, PRPF8, PSME1, PTGES3, PTN, RAB27B, RAB39A, RAB3C, RASSF1, RHOA, RITA1, RNF13, RPS6KB1, RRN3, RUNX1T1, SARS1, SEC61B, SEMA3A, SENP1, SESN1, SETD2, SETDB2, SF3B1, SIN3A, SLC13A1, SLC15A2, SLC1A3, SLC1A5, SLC22A4, SLC25A1, SLC46A2, SLC4A9, SLC8A1, SMARCB1, SNAP23, SNRNP70, SNRPB2, SORBS1, SPAST, SPCS3, SREBF1, ST3GAL3, STARD3, STK33, SYNE2, TAB1, TGFB1, THUMPD3, TIPIN, TMOD2, TNKS2, TP63, TRIM24, TRIM8, TUBA1B, ULK4, UNC119, USP28, USP37, VAMP3, VEGFA, VWF, WDR62, WFIKKN1, WNT3, WNT4, ZBTB7B

Column: NIHMS1554664-supplement-Sup_DataSet_5.xlsx-GO_ADHD-Unnamed_19
Caption: top of the list by performing an incremental enrichment analysis (Methods, see Supplementary Data 4–**5**)  Supplementary Data 5 Gene ontologies of brain disorder risk genes based on cMAGMA
Genes (220): AACS, ABCG5, ACADL, ACTB, ADARB1, ADCY10, AGO2, AHR, ANGPT2, APCS, APOA5, ARF3, ARFRP1, ARL6IP5, ART4, ATG5, BAIAP2, BAZ2A, BCL2L12, BDNF, BMP10, BMPR1A, BMPR2, BRCA2, BRD1, CAPN3, CASP2, CBS, CD40, CDK4, CECR2, CELF4, CHMP2B, CNOT1, CNR1, COL11A1, COL16A1, CPNE3, CREB3L1, CREB3L3, CTNNB1, CUL3, CUL7, DAZL, DBX1, DCLK1, DDX1, DFFA, DLL4, DNAJA1, DPP10, DYRK1A, EDEM3, EGFR, EIF3B, EME1, ERGIC2, ETFBKMT, ETS1, EXOC4, F11, F7, FGFR1, FOXJ2, FSCN3, FUT5, G2E3, GBF1, GHRL, GLI2, GLRB, GNAT1, GNAT2, GNB5, GNG11, GPAM, GRAP2, GSK3B, GTSE1, GUCY2D, HAUS8, HBE1, HIF1A, HMGXB4, HSP90AA1, IGF2BP1, IL23R, IMPG2, JMJD6, JPH3, JUN, KAT2B, KAT6A, KCNAB2, KCNQ1, KIFC2, KLK14, KNSTRN, LAMA3, LARP4B, LOXL3, LPAR2, LRP2, LSG1, LSM1, LSM8, MAPK1, MAPK3, MDFI, MEF2A, MEF2C, MMAA, MOCS3, MRAS, MRNIP, MSTN, MTA3, MTMR6, MTPAP, MYO16, MYOM1, NDN, NGEF, NHP2, NLN, NLRP2, NPR1, NSUN4, NT5C3A, NUAK1, NUCKS1, NUFIP1, NUP37, OPRK1, OR10H3, OR56A4, OR6B3, OTUB2, PACRG, PANX1, PARP4, PARP6, PAX4, PCDHB4, PCM1, PDCD10, PER3, PIH1D1, PIK3C2B, PITPNM1, PIWIL1, PLCB4, PLCH2, PLCL2, PNPT1, POLD3, PPARGC1A, PPP1R7, PREX2, PRKACA, PRMT5, PRPF3, PSENEN, PSMD5, PTPN3, PUM2, PXDN, PYGL, RASGRP2, RBM24, RBPJ, REC8, RELA, RNF185, RNF8, RPL11, RRAS2, S100A14, SAMD15, SEC61G, SEMA5B, SEZ6L2, SF3A2, SLC18A1, SLC1A2, SLC22A5, SLC25A32, SLC45A3, SLC4A11, SLC9A2, SNAI2, SNW1, SORCS3, SPA17, SPARC, STUB1, SWI5, TAF4B, TARBP2, TBK1, TCIRG1, TGFB1, THBS3, TIMM13, TNFRSF13C, TOMM22, TRMO, TTLL5, UNC13D, USP20, VEGFA, VIL1, VPS35, WASL, WDR12, WDR24, WNT5A, XRCC1, ZFPM2, ZNF219
